Paper: PMC11336640 (part 2 of 4)
Source: Rummagene, which extracts columns of genes from supplementary tables. Genes are given as human symbols even where the study used another organism, and not in the table's order.

Column: mmc1.xlsx-D-GeneCards-Gene_Symbol
Genes (1624): CACNA1B, ACVR2A, VAMP2, BGLAP, SLC1A3, ASXL2, PRKACB, ADORA2A, RPS24, GRIN1, RGS10, B3GALT6, BCHE, NALCN, NPY, KLHL7, HTR5A, GALR3, DRD5, XDH, PIGG, SLC38A8, LRRC7, ADCY5, RASA1, CLDN5, LMX1B, GJB2, PRKAR1B, DHCR7, DISC1, GABRA2, CACNG2, PDSS1, AVPR1B, MAOA, CSNK1E, EIF4E, NTRK3, GMNN, IL1RN, MOCOS, TMEM67, SBF1, PYGM, KCNJ11, TF, CFTR, PAX1, DDIT4, MCCC1, PTGS2, CD40LG, UBE3B, CUBN, PON3, GPM6A, KDM5B, MSRA, CC2D2A, MYOD1, ALG3, CCDC68, SOX9, GRIK4, RNF123, MT-ND5, STAT4, TPH2, AQP4, ERBB4, FYN, KDF1, IRAK1, WWOX, SCN4A, OPRD1, LPP, HES7, ACADS, DPYD, CHD8, IFNA2, ANG, IFNAR1, DNAJB6, CBFB, NPC1, ZKSCAN3, MED13L, TREX1, TRRAP, GABRB3, GRIK2, CXCL12, FBXO7, FLNB, SAT1, ADAMTS19, CTLA4, CCL3, SYN2, WT1, SNCAIP, WWC1, PRKAR1A, GLA, GSK3B, TSLIG3C, NQO1, ATN1, JMJD1C, ZSCAN31, LAMP1, RSPRY1, CRP, CYP2A6, PPP3CA, AKR1C2, PRKACA, IGFBP2, CELF4, TBR1, APOD, FGFR2, DEAF1, AKT1, HTR2C, DNA2, XYLT1, SLC39A13, ESR1, JAG1, STUB1, RORB, IPO8, COL1A2, DLG1, GHR, IMPA2, HDAC9, CDC73, FKBP5, DMRT1, FAM20C, CD68, ERBB2, SLC8A1, MAOB, CSNK2B, ASXL1, GRIP1, PDE4B, IGF1, FIG4, BHLHE41, AMH, LTF, HSPB1, OPRPN, HSPG2, PON2, DNAJC6, MORC1, HOMER1, MTHFD1, COL1A1, IL1R1, RUNX2, CSTB, TRIM8, SLC1A1, DYRK1A, AP2S1, IFT74, ERVW-1, ZGRF1, COL5A1, EIF4G1, ITIH4, TWIST1, SORL1, HNRNPA1, TYR, HLA-DRB1, BRCA1, FCGR3B, IDUA, CASP9, HSPA9, CHD2, PDE4A, GRIK5, ZFPM2, SCN5A, NOS1AP, KATNAL2, GRK3, HDC, PECAM1, PINK1, POLGARF, EGF, YWHAH, TRPV4, FOXG1, GNAO1, MYH6, SERPINA6, CTNNB1, CIC, EPHA4, CR1, EYA1, SOST, KCNQ1, SOX11, GRID2, C9orf72, PLG, ABCA13, WDR26, KISS1R, PDGFB, HTR3A, OPTN, TRAPPC9, TONSL, PRNP, L1CAM, GPR50, SPTBN1, MYH7, PIGY, VIM, VPS13C, ADAM10, ZFP57, ZKSCAN4, ITGB4, DCANP1, RAPSN, SPTLC1, CHRND, QKI, MRE11, STX1A, DYNC1H1, PLK2, TRPV1, IL6R, PTH, RTL1, NGF, PLCB1, CCL5, EBF1, SYNE1, RAB3GAP2, NLGN3, PGR, HACE1, TDO2, CCBE1, PTH1R, DLL1, CRIPTO, IL13, BMP4, IL17A, MMP7, S100A10, SRD5A2, PRKCE, CPOX, NR1H2, GABRB2, STK32C, PDE10A, FN1, GSR, ATP6V1B2, EDNRA, KLF6, ADCY8, CSNK1D, NOL4, NEFH, KIAA0753, NUCB2, TOR1A, LY86, PSMD9, KMT2C, ZNF391, SPG7, KIAA1586, SPEN, IQSEC2, HLA-DQA1, PDLIM5, FGA, NFIL3, CCL2, MIF, EP300, FOXH1, IRF8, CHD7, ATRIP, KMT2D, NRG3, PLCG1, SORT1, PRKCD, B3GLCT, BCR, VRK2, TSNAX, RREB1, FGFR1, UNC13A, CACNA1A, NPSR1, AP1S1, EPRS1, GLE1, AHI1, MUSK, CDH13, DUSP19, FOXP3, GLT8D1, GRIA1, SETD1A, MCTP2, TIMP2, IFT81, HSPD1, IL33, FANCL, NEGR1, KCNQ3, CLU, GALR1, CSF1R, LRRK2, CRHR2, NPR3, SPP1, COL12A1, MEN1, FOXC1, BICC1, COL6A2, CYTH2, ADCY2, ERCC6, MYC, LHB, COG2, CDKN1A, BRCA2, KIF7, SETBP1, OPA3, NTF3, VWF, PCDH9, GCH1, CAMK2A, PROKR2, CDH11, KL, ERF, GLUD2, AGRN, GRM2, ELN, GLUL, PHOX2B, ADRA2C, HTR3B, SOCS1, MAP2K1, MAG, HSPA4, DNMT1, GNB1, STAT3, LRFN5, ATP13A2, CFH, SOX5, LAPTM4A, IGFBP3, NCAN, IL6, NSMF, LIMK1, CDKN1C, CYP19A1, LTBP2, JMJD8, ZMPSTE24, BMAL1, STIL, PLA2G2A, RYR1, AFG1L, NIPBL, RPS23, CREB1, TPH1, CALCA, CCL4, PLCH1, PCDH15, EDN1, BICD2, LBR, BMPER, PTCH1, TLR7, APOA4, SIM1, RTN4, CRLF1, PRMT7, VDR, OSTM1, CYP1A2, MFN2, RERE, CD4, ZSCAN12, SMC3, G6PD, NUDT12, CCKBR, ERCC1, HGF, DCTN1, FXN, CHST3, RAD21, DRD4, ARF1, MTR, FHIT, GDNF, FGFR3, LIPN, LCAT, SELE, GNAS, PAX3, LTA4H, THBS1, ATXN3, PIGP, ICAM1, GAPDH, ALG9, POU1F1, HIRA, TUBA1A, NPPA, ARSA, CASP8, HEPACAM, KCNH2, ESR2, NAGLU, PDGFRB, DCX, PER3, SNCB, NSF, LDLR, SCT, PIGA, JARID2, COL2A1, SLC18A1, ACTB, PHIP, CYP2E1, RPS27A, ZBTB20, ENO1, GLI3, CAPN3, FMO3, CASZ1, CHRNA3, EZH2, COL3A1, HCRT, EPO, HMGB1, VPS13A, EFNB1, NCAM1, PAWR, SETX, CNTNAP2, GRIN2C, NR1D1, JPH3, MMP9, SERPINA7, MBD5, MAP2, ZEB2, MT-CO3, COL6A3, UCN, EIF4B, KMT2A, HTR4, CSGALNACT1, ADIPOQ, CBL, TACR3, PRRT1, GLB1, TOP2B, GRM3, MED12, MAP1B, SLC26A2, ENG, NRGN, SERPINA3, OPRK1, NXN, CD36, FA2H, INPP1, MCHR1, RBFOX1, VIPR2, GAL, RFC1, GRM7, GNRH1, UCHL1, ATP1A1, DGKH, NT5E, FAF1, PXK, P4HTM, ERCC2, HECW2, CDH2, EDA, PPIG, FADS2, PDCD1, GJA1, SMARCA2, COX5A, PRODH, PCLO, HTR2B, SGCE, AXIN2, DAOA, NFE2L2, CYP3A4, FBXO31, AVPR1A, BCL2, ADCY10, MTNR1A, MYO18B, PPT1, SIRT1, FUCA1, ACSL4, NCS1, DSEL, SNAP25, DLK1, F2, NSD2, TANC2, IMPA1, WNK3, KDM1B, HCRTR1, ASMT, TREM2, OPRM1, ARID1B, CXCR4, IAPP, ARRB2, FMR1, NBEA, H2AC18, GRM8, RHOA, MC4R, LGI1, TYK2, GAS1, NHLH2, ULK4, TCF4, TSC1, RNPC3, HDAC8, SMAD4, RNF135, PON1, PDZD7, NRXN1, ARID1A, SLC3A1, SYN1, ATP1A2, CD40, DPP6, SDHB, BANK1, ADM, KDM4C, DRD2, CAT, GBA1, TRANK1, SLC6A2, GRM1, DOK7, CCKAR, CCR5, DCC, GRIA4, ADRA2A, PTPRG, ACAN, CRHBP, PTK2B, LTA, AMPD2, FLG, SHH, CACNA1I, MMP2, FH, KCTD17, GRIN2D, POLG, PHGDH, DSCAM, ITIH3, IL2, WFS1, RNASEH2B, NR4A2, AIF1, RAPGEF3, VPS35L, HLA-DRA, CR2, CACNB2, FLNA, DRD1, GLI2, NPC2, PPARGC1A, FSTL1, CYP27A1, LCN2, EHMT1, GALR2, TNXB, RRM2B, GNAI2, FNDC5, NEFL, PTPRM, GJA8, NIPA1, KIT, TG, CLN3, AUTS2, NDUFV2, HLA-B, OLFM4, PANK2, PODXL, CYP11B1, TLR3, MOG, IL1RAPL2, NF1, DGKI, PLCB4, COL6A1, PSMB4, ALX4, CAMK2B, TGFB1, RECQL4, BIRC6, GRIN3A, SGK1, ATRX, SPTAN1, APOA1, CPLX2, HFE, DMD, DISP1, PRKCH, NCF1, LFNG, WDR35, POLG2, RIF1, OTX2, SLC7A6OS, HDAC6, PIGQ, PLAT, SCN8A, GIGYF1, PIGL, ATP7B, XK, IL7, TCF20, CYP17A1, SLC17A6, CASR, ZIC2, TGFB3, GPR55, PDE9A, SERPINA1, SRC, SLC6A1, KIF5C, UCN3, BMAL2, SYN3, NFIX, HNRNPK, IL1B, GUSB, ABCA1, TAB2, DLG4, NKX2-5, RAI1, FGF8, CDC42BPB, DUSP6, MARCKS, TMEM106B, TBX5, ZDHHC8, STX16, COMT, DVL1, APC, PICK1, CHRNA7, WASHC5, ATP2A2, PIK3CD, PURA, NGFR, DYNC2H1, PKDCC, NPPB, CHMP2B, PF4, DGKG, CTSD, RAF1, SST, GPT, PITX1, ADRB2, NRG1, HP, GC, TTF2, CYP27B1, ANK2, PAPLN, GPC3, CORT, CCND2, SNAP29, CHI3L1, KAT6A, PTPN22, NANS, FUS, GALC, FDFT1, TRIO, ARTN, SLC5A7, UBE2L3, IL16, PBX1, SEMA3A, SOS1, TRH, COL11A2, SMARCB1, PAH, PDE4D, SLC12A5, EIF2B5, CCNF, HESX1, GRIK3, RGS4, PPARG, IL2RB, CUL3, MT-ND6, ASH1L, EDARADD, TNFRSF1A, ACHE, EXTL3, FGF9, RIMS1, IRF6, TFAP2B, MEF2C, TENM4, HLA-A, RORA, ITGAM, ADCYAP1R1, FADS1, FGF2, NR3C1, SP4, PPBP, HSPA8, ALB, IL18, HSD17B4, C4A, PHF21A, ELP1, IL3, TWNK, SCN2A, LIFR, NRTN, IFNA1, POR, ACE, SLC1A4, KMT5B, MDGA2, CX3CL1, ADRA2B, IFNG, SLC6A3, FGF14, CDK5, GHRL, SNCG, CASK, ITPR2, DNMT3B, RPL36A-HNRNPH2, PHF21B, GRIN2B, COQ2, GRHL3, CHRNB4, SCN1A, CD8A, CACNA2D1, DPH1, KDM3A, RXRA, PSAP, PRL, ICOSLG, AGT, SIGMAR1, SCN9A, SLC32A1, NEK1, USP8, HMGCR, GP1BB, DYNC2I1, DAGLA, BRAT1, GABRD, SNCA, PIK3CA, ZCCHC14, ADGRA3, FZD2, TGFBR2, SHC4, KLHL41, SMARCA4, DNASE1, CDKL5, TRPS1, KISS1, HSPA1A, SLC17A5, DPYSL2, IRAK1BP1, TAC1, RCL1, FOXP2, AR, LIF, FGF23, APAF1, PDE11A, SLC6A9, NAA10, TTPA, LEPR, MT-CYB, NLGN1, CASP3, CACNG5, SLC18A3, ATXN7L2, DPH2, GCG, MAN2B1, CYCS, MT-CO1, CRHR1, ANK3, MACROD2, MSH2, CALB2, FTO, NOTCH1, PIK3R1, DLG2, DIO2, TMEM107, MTNR1B, PNLIP, TAF15, PGAP2, APOE, FBN1, CHRM1, KDM6A, SCN1B, PSEN1, PLP1, LGALS3, WDFY3, DDC, CSNK2A1, GFRA1, INPPL1, GAD1, PFN1, DVL2, MAD1L1, AKR1E2, PIP4K2A, EPHB1, SYNGAP1, UBQLN2, PENK, CNTN6, HTR1B, MMP1, MDGA1, PARD3B, SELL, GABRB1, AGTR2, SOX2, ALOX5AP, AP2M1, SOD1, PTCHD1, LRP2, PNOC, PREP, ADNP, ENO2, COL7A1, LEP, IL5, TBX1, CAMKK2, HMOX1, ITGB2, MAP1LC3B, RTN4R, HRAS, HBB, GAP43, SLC6A4, CPN1, GNAL, IL10, ORC4, VEGFC, HSD11B1, IL18R1, ATP1A3, RNF213, SQSTM1, C4B, CNR1, AEBP1, ATXN1, MAPK8, CYP2B6, WDR11, VCAM1, NR5A1, VGF, ARL3, CNP, WNT5A, DPYSL5, ATP2B2, NLRP3, IL2RA, HLA-DQB1, IFNB1, TNK2, GRIN2A, CD96, CHCHD10, GPX1, VPS13B, GRB10, NPAS3, PALS1, TBX21, APOH, IGF2R, IRF2BPL, TRAF6, DNMT3A, TMLHE, ARSB, PARK7, GABRA5, OGG1, RIPK1, GRIK1, IL4, TFRC, CD79A, LTBP1, DNM1L, B3GAT3, HSPA1B, GLO1, SMPD1, SLC1A2, HCN1, RYR2, PROK2, ITGAL, CD14, HSPA1L, MANBA, FAT4, SCD, MATR3, EIF2AK3, PPP2R2B, CANT1, BMPR1A, COL9A1, CAMK2G, MAPK3, ADK, LZTS1, PIGV, HS6ST1, CALB1, MT-ND4, NSUN2, DRD3, GRIA3, CYP2C9, CRY2, DHH, AIP, DPM1, CYP21A2, CREM, NDEL1, SIRT2, MRAS, SLC2A3, PIEZO2, SEMA3E, LMNA, MYO7A, HSPA5, RPL10, ABCB1, CHRFAM7A, KCNJ2, SORCS2, AGTR1, ARX, CHRNB2, GNAT2, ARSL, MAPK14, PCSK5, ADAMTS2, DMRT3, ACP1, CTSA, CDKN3, PTEN, MPO, PCNT, ELP4, ZNF804A, ADRA1A, GCLC, HK1, KNG1, PIK3C2A, ANXA5, KMT2B, ITGB1, IL19, PITX2, NR2F1, SORCS3, PQBP1, AARS2, CCK, HSP90B1, PPOX, PIGN, PYY, MAPK1, PLXNA2, ARRB1, CHL1, PER2, CHRNA4, SETD5, ZBTB24, PER1, AKR1A1, BLK, HRH1, DAO, TWIST2, SLC12A3, M6PR, MSX1, NOTCH3, WNT9B, CLN6, CHRM2, AVP, ITPR1, CHGA, RBP4, GNA11, COL11A1, COG4, ADH1C, CLTRN, ITPR3, MBP, MOBP, IFT88, TUG1, ADAR, RELN, USP48, RETN, KAT5, OXTR, KCNA1, NPR2, PAFAH1B1, CLCF1, HDAC4, SERPINE1, TH, EPG5, KCTD15, PEPD, BMP7, FKRP, DLGAP1, ASTN2, HP1BP3, DEFB1, LRP8, PIR, CRH, SHANK3, NR1H4, FCGR2A, CASP1, CTU2, FAAH, PCARE, SULT2A1, ROR2, FKBP4, FEV, DLG3, FXR1, KIAA0319L, ANKK1, OTC, PAX6, SCGB1A1, ABCC1, TNFRSF1B, TNRC6B, CNR2, SHOC2, HTR1A, COL5A2, SYP, GABBR1, SELP, DGUOK, CNTF, GGT1, GNRHR, ATXN8, LIPG, SLITRK1, JUN, CCDC22, ETS1, APOL2, DICER1, SLC2A1, ATG7, SPECC1L, FAS, GADL1, BACE1, SIX3, EGFR, BCL2L1, HTR3D, GHRH, UCN2, GAD2, CFAP410, DIO3, CIT, GJA5, RNASEH2C, PGBD1, WHRN, AGER, TMEM216, NTRK2, CHAT, GATA1, FOSB, SLC6A15, KDM3B, FASN, GH1, ALDH2, PTPRT, STXBP1, COL9A3, ALOX5, CYP2D6, POMC, DHRS9, XBP1, AHDC1, IL12B, TACR1, USH2A, PCDH19, SHANK2, SLCO1C1, KCNN3, AGO1, MKLN1, LCOR, ADH1B, SLC25A4, MLH1, SYNJ1, ACTL6B, MDH1, GRM5, CBLN1, SUMF1, VCP, BLTP1, TBX2, RET, PDYN, IL23A, OGDHL, NEB, CC2D1A, GABRA6, ATP2B1, SPAST, DPP4, GPR39, ASXL3, BTBD16, RIPK4, ADCYAP1, KCNB1, GPC6, REN, USB1, SLC45A1, GNAI3, BDNF, POGZ, MT-ND1, MYO3A, SLC12A6, CYP3A5, TAF1, ALS2, PLCB3, SATB2, ABCC9, CSF2, GABRA3, DIO1, ORM1, TSPO, AANAT, CSF3, CSMD1, DLGAP2, HSD11B2, CXCL8, MC2R, CDH17, SLC17A7, GPHN, CP, IRF5, FOS, KCNK2, CD86, NDUFS4, NSD1, ANXA2, SMO, HTT, NOS2, HTR6, ADA2, CCND1, MTHFR, CD80, CRKL, ZSWIM6, NAGA, RPGRIP1L, BCL11B, ACMSD, CSF1, FREM1, KCNQ2, HTR1D, GALNT17, ARC, ALDH1A1, PSAT1, VAPB, AKT3, BMP2, SHOX, DBH, TNIP1, SUFU, GFAP, GABRA1, CHRNA5, CDK13, PSMB8, MT-ND2, SLFN12L, NRAS, TNF, HECTD4, GIGYF2, TRIP11, ATXN2, MAF, TTR, DIP2A, EPCAM, OPN4, CXCL10, GPC4, ABL1, KCNMA1, GNB3, STAT1, ATXN10, VPS35, VCAN, TBX4, ADRB1, KAT6B, IL6ST, PRPH, DNAJC13, PARP1, KMT2E, LMAN2L, LRP4, NR3C2, FOLH1, CRYAA, ANXA11, MAPT, GMIP, IGF1R, STAG2, PDE1A, CRY1, HLA-C, TTN, CACNA1C, OXT, C19orf12, NPAS2, CHST8, TIMP1, CYP2C19, TPO, ATP2B3, FGF20, TLR2, TMEM94, HMBS, CACNA1H, ANXA1, SLC18A2, CTNND2, TTC9B, MECP2, PSEN2, TFAP2A, HYAL1, FGF12, MTOR, SETD2, GRIA2, SKIC2, TP53, TSC2, MCCC2, UBE3C, ACTG1, TUNAR, CNTN5, TMEM161B, TLR4, ACE2, LZTR1, TNFAIP3, TRPM3, PLA2G6, IDO1, ATP2B4, AARS1, GABRG2, SMC1A, SOD2, FTH1, MYT1L, DNAJC5, SHBG, CHCHD2, GRM4, CLOCK, NISCH, AMY1B, CDKN1B, S100B, GLIS3, CBS, F5, NODAL, TBK1, SLC30A3, MAP2K2, HNRNPA3, ARMC5, TUBB, REST, INSR, LHX4, APOB, CISD2, NDST3, PEX16, TSC22D3, DPP10, KRAS, NOS3, TIMELESS, DBP, P2RX7, BAX, MADD, NTRK1, TAC3, OSTF1, PRKCG, COL9A2, TARDBP, DVL3, VEGFA, PROP1, TBX20, ETFDH, NVL, FCGR2B, INS, CALR, NOS1, TNFSF4, QARS1, PTX3, NTNG2, TAF13, KDM6B, TBP, ATP8B1, PPP1R1B, CLCN1, CST3, ATXN7, ADORA1, CDON, HTR7, AADAT, SLC35C1, BCL2A1, JAZF1, PIGT, APOL4, FGB, EED, ADA, BHLHE40, DNAH8, WAC, PIK3CG, BUB1B, SPR, OPA1, HTR2A, HNF1A, CEP104, CDH23, CREBBP, GSTM1, PDE5A, IGFBP1, EBF3, NTS, GRN, BRAF, IGF2, LPL, HPX, PVALB, DTNBP1, PTPRD, VIP, CYP1B1, KCNJ10, TGIF1, TP63, KDM1A, PTPN11, PRKN, SMIM30, PLA2G4A, ASPH, IL1A, EXT2, F3, APP, UBN2, ALAD, PPARA, CAMP, PRKCA

Column: mmc1.xlsx-D-TTD-ADRB3
Genes (64): SLC6A4, IL6, HTR7, SIGMAR1, HTR1A, CRHR1, TYMP, BDKRB1, TRPC4, MAOB, OPRD1, CHRNB2, GRIA1, TACR3, IDO1, HCRTR2, DRD2, EDNRA, HCRTR1, COMT, CALCA, EPOR, TAAR1, TRPC5, ADRA1A, HTR1D, OPRL1, CHRM5, NPY5R, MAOA, CHRNA7, NR1H3, MCHR1, OXTR, SLC6A3, HTR2B, NR3C1, GABRB2, HTR1B, HTR2A, HTR2C, P2RX7, OPRK1, TACR2, HCAR2, GABRA1, GABRG3, ACE, ADRA2C, SERPINA1, SMPD4, GRIN2B, HRH1, MTNR1A, NR1H2, TACR1, GABRG2, CHRNA2, FAAH, TRPV3, IL6R, ADRA2A, AVPR2, GABRD

Column: mmc1.xlsx-MAFLD_targets-AAK1
Genes (1153): CREB1, HNRNPA1, MTA3, HLA-DRB1, EHHADH, KHDRBS1, FGFR3, HTR2A, SHH, CREBBP, WFS1, LCAT, SMCP, TYMS, MSH2, EDNRA, SEPSECS, ACOX1, ATP2A1, PKHD1, HSPB8, AIFM1, CDKN2A, TREM2, SYNJ1, UCHL1, TSC1, CSF1R, KRT8, RDH12, SFTPD, RAPSN, FLNA, DMD, CCND1, MVK, MYBPC3, CC2D2A, SBF1, MT-ND5, GSTM1, HBB, DCAF8, GLB1, OFD1, PTPN1, HLA-C, SATB2, MUSK, MAP2K1, GYS2, IDH1, FADD, TM6SF2, ATRX, MAPK1, GAPDH, NOC2L, GLI3, NEFH, PIK3CA, DGAT2, MT-CYB, TERT, ALDH3A2, ALDOA, LITAF, CYP3A5, LYN, SLC27A2, PRX, MUC1, JUN, VAMP4, MARS1, TRPV4, IGHMBP2, SMARCA2, PSAP, ABHD5, FASN, ACADVL, CALR, ADRB3, SNAP47, HEXB, TRMU, IL12RB1, PFKL, BCL11A, MAST2, TRAF5, MYH7, MPO, UGT1A1, DSP, TAF13, CEP290, HNRNPA2B1, SOD1, MIF, GAREM2, ABCD4, NQO1, ELOVL4, FMO4, LRP5, STAT1, SLC22A4, ABCC6, IL21R, MYC, CAV3, SFTPB, IL6ST, HSPA4, HSD17B13, BRCA1, STAT4, ABCB1, PTPN11, KIT, HLA-B, KRTCAP3, MAL, ELOVL2, KRT18, ITGB1, RETN, GUSB, SHBG, ZNF687, TMEM67, UCP3, SLC12A1, COL4A5, PEX5, DMAP1, CFAP221, SLC17A5, ABCC1, HBA1, TNFSF11, APOA5, KCNH2, WT1, GPT, HADHB, GPC3, PC, SERPINA3, CAVIN1, ETFDH, PYGL, CNGB3, MMP1, HMGCR, YAP1, NOTCH1, VDR, ECE1, GATA4, NBN, NOTCH2NLC, SLC6A4, CPT2, INAVA, DDC, MBL2, BAX, OPTN, JAK2, POLG2, NPY, SH3TC2, PLAU, SERPINC1, SLC12A3, NAGLU, OTC, ATG7, XBP1, CYP2B6, COL1A1, ELOVL6, MYH9, GM2A, KARS1, AGT, CDKN3, PLA2G7, PKD2, CLCNKB, HMOX1, DCTN1, CRP, RBP4, TRIM2, USH2A, TUG1, IL6R, ACE, FFAR1, HEXA, SDHC, SQSTM1, EDN3, CTNNB1, PSEN1, TRAP1, THBD, GH1, GCKR, BCS1L, ALMS1, CYP2A6, CD46, CYP7A1, SRC, AIDA, ARV1, CDCA8, FGA, CATSPERE, MED25, HSPA5, GARS1, DNAJB11, MSR1, PDGFRB, TSC2, LPA, ACSL4, PHKG2, FABP2, MEN1, SFTPC, ABCG8, CYBA, THEMIS2, CLCN1, F7, MMUT, SELE, LAMP2, RUVBL1, SOX10, SDHB, HSPB1, NAMPT, SMAD4, PRKAA2, DHCR7, CD28, COX5A, LDLR, PEX12, SLC27A3, ALB, SETX, ICAM1, ABCB4, HSP90AA1, SLC6A3, ARSA, TET2, NR1I3, BAP1, APOH, NEFL, PRKAG2, EPO, EIF2AK3, IL6, IFT140, CYP1A1, CETP, TNFRSF11B, ALDH2, NFKBIA, M1AP, TNNI3, CARD11, CCR5, DNM2, ACTA2, TNFAIP3, EGF, SREBF2, APOA2, MPZ, BCHE, ZAP70, PON1, DGUOK, SLC27A1, NEK1, C3, AFP, CSF2, IL5, VWF, ASPA, CXCL10, TLR4, HFE, G6PC1, CCL5, CTLA4, PTEN, CHEK2, PEX14, C4A, RAB7A, IKBKG, IFNG, MAPK3, KIFAP3, CYP4V2, IL13, GCK, IL10RA, PATJ, ATP7B, GATA3, CXCL8, IL1B, ADAM17, MT-ND4, RAD50, FTH1, GSTP1, CCR6, HSD3B7, PCCA, COL2A1, CLU, TUBA1A, CYP2C8, PEX7, CATSPER4, KL, PEX1, NDRG1, SLC27A6, PHKA1, INS, SLC25A4, LDAH, GEMIN6, HSPG2, THRAP3, ADH1C, ADA2, SPATA22, TIA1, TNF, LEP, AKT1, STK11, ENO3, MET, PRKN, UGT1A7, HSD11B1, MMAB, F5, ATP1A1, NBAS, ADAM10, SNAP25, BMPR2, ADAMTS13, LRSAM1, CYP4A11, GSR, PCSK9, ADIPOQ, APOC2, TGFBR1, FADS3, CYP1B1, SMARCAL1, FGD4, CAV1, IGF1, AQP9, SOD2, FLT3, PSMB9, SMPD1, RPGRIP1L, HMGB1, TTR, ECHS1, CD40LG, SPTLC1, SLC40A1, SRARP, PKLR, APOC1, NLRP3, CYBB, HTT, LBR, CD44, SLC27A4, APC, NPC2, NPM1, CD274, CBL, TGFBR2, TLR5, GFAP, CAP1, GALNS, FAR1, MLC1, IFNA1, EMD, IDH2, MLH1, H2AC18, SBF2, TLR3, TANGO2, GP1BA, AXIN1, KCNJ11, GAA, GARIN4, CSF3, PDX1, BTD, EDARADD, GBE1, PPARGC1A, POR, PRL, ROCK2, FBP1, NOTCH2, SORL1, LMBRD1, NR1I2, ATP7A, BCAP31, RYR2, CAMSAP2, ARID1A, AIRE, DNM1L, RRM2B, PEX10, BCL2, CPS1, TTN, SERPINA1, NFE2L2, CRB1, FLT1, CRYAA, XRCC1, ALPL, PLAT, SMARCA4, PRKAA1, GYG1, HAX1, HRAS, SP110, COL3A1, ATXN2, SST, CFAP74, ADH1B, RHD, VAPB, KCNQ1, NKX2-1, MKI67, NCF2, IL37, ATM, CYCS, ALK, NR1H3, LIPA, RUNX1, CHUK, JAG1, CD40, ELOVL1, GSTT1, APOA1, FOS, XIAP, PRMT7, BBS1, PEX13, SELP, NOTCH3, SPATA6, DNMT3A, ESR1, MDM2, GJB1, MT-CO2, MAPK8, RAB25, ARCN1, GYS1, DLG4, HBA2, GBA1, NRAS, EGR2, RAB4A, ABCC2, ABCD3, THBS1, ELP1, RPAP2, LPL, CD14, ADA, PRKCSH, ENG, ACSL1, KIF1B, NPPA, TAF1A, STING1, PDGFB, CYP2D6, PLG, PTCH1, VIM, FTL, DLGAP3, ETAA1, RPE65, REN, APOA4, IKBKB, NPPB, AGER, SLC2A1, NCF4, GALT, NEU1, KEAP1, HSPD1, FADS1, MFAP2, RNF220, MKS1, GNE, TCF7L2, KRIT1, SLC19A1, IL1A, TBX5, TRAF2, FABP7, MUTYH, FARSB, TF, GPHN, TRAF6, HIF1A, CEBPA, CYP27B1, CD36, BRIP1, YARS1, ICOSLG, NR1H2, FABP12, HLA-DPB1, TAF12, FAAH, LCN2, PANK2, UBAP2L, PARK7, PSMB4, CAT, SLC2A2, CASP3, VPS35, NR3C2, G6PD, FABP5, AHI1, TFRC, AGTRAP, ALPP, ELAPOR1, HNF1B, MLYCD, CCN2, CNTNAP5, TRADD, EML4, NPHP4, PYGM, ETFA, LRAT, RHCE, SHOC2, SMN1, SLC11A1, PCK1, ETFB, ACAD9, NF1, MSH6, C9orf72, MT-CO3, IL1R1, POLG, AHR, DCAF6, RYR1, CDCP2, RAF1, ITGB1BP1, CHAT, SREBF1, ZMPSTE24, PDHA1, MECP2, CFI, GCDH, SOS1, ENPP1, TRAF3, SLC2A4, NECAP2, PDCD1, SAR1B, CFAP57, GNAS, PPIG, TBP, MXRA8, LSM10, PEX2, ECM1, NGF, FOXD3, SF3B2, SCARB1, TARDBP, NPHP1, BGLAP, XK, CASR, NFKB1, GRN, ALG9, CP, BDNF, GALC, EPAS1, NOD2, GAMT, PLIN1, PRNP, PTGS1, FGF2, CFTR, PON2, PNPLA3, NPHP3, SCN1A, SYK, MT-ND6, SLC22A5, CLCN5, TACSTD2, KRAS, PLA2G2A, AR, VAMP5, TNFRSF11A, PARP1, ASL, CTSD, MITF, SKP2, FABP1, SLC10A1, AGL, PEX19, B2M, DHFR, GHR, ABCC8, GSK3B, ATXN3, FABP3, MMADHC, VCP, DDIT3, BEST1, SP1, GPD1, SOCS3, ITGB3, ACVRL1, DPP4, KRTCAP2, ACACA, ASPM, EPHX2, COL4A1, UGT1A3, MPV17, IGF2R, FGF21, IRF5, TAF1B, UGT1A9, MAOA, HP, FTO, UGT1A6, HNF4A, CD79A, SOX9, IRS1, CALCA, MAT1A, BLACAT1, GANAB, TYMP, PHOX2B, PTPRC, NDUFS4, INF2, MT-ATP6, ABL1, MLXIPL, DES, LAMP1, KRT19, RINT1, SPATA17, CDH23, EDN1, DRD2, TGFB2, NOS2, PPARG, ASS1, CYP21A2, FA2H, PMM2, PEX16, MT-CO1, APOB, LMNA, PRADC1, TWNK, VHL, IGF2, PRKCD, PLP1, EBF3, TLR2, FCRL5, HSD17B4, PHKA2, TIMP1, UCP2, NR3C1, MYD88, CYP2E1, JUP, CYP2C19, IL4, CXCR4, NLRP1, GDAP2, F3, LRRC56, IRS2, APOE, MTR, SLCO1B1, ABCB11, BACE1, SLC37A4, CDKN1B, NR1H4, MME, TPMT, TSNAX, GHRL, PKD1, PTGS2, PFKM, AARS1, SCARB2, IL12B, FADS2, IL2RA, ERMAP, ASAH1, IL18, CHD7, PEX26, TESK2, RIPK1, INSR, ANGPTL3, BSCL2, MMACHC, DNAJC6, CXCL12, BCKDHB, DAP3, CYP7B1, CKAP2L, LRRK2, CLASP1, TGFBRAP1, RBCK1, CFAP126, ABCA3, PSEN2, CDK2, GMCL1, ABCA4, HMGCL, GJA1, ROCK1, FASLG, ACSL5, TG, VAMP8, MT-ND3, CCSAP, COMT, ARG1, MAP1LC3C, CDKN2B, PPARD, CYP19A1, DLD, CBS, PGR, UCP1, CFH, LMNB1, EGFR, PIK3R1, POMGNT1, SDHA, ELN, HGF, FMR1, MEFV, SPAG17, SF3B1, DKK3, ALG8, PMS2, EIF2AK4, EP300, PHKB, PRKAR1A, IL17A, CFAP276, ACHE, SMARCB1, ITGAM, MTOR, HAMP, IGFBP1, HJV, PCCB, SOCS1, FCGR2A, ABCA1, AGPAT2, PPT1, ABCD1, RB1, CDC25A, ABCG5, PALB2, F2, TP53, ADRB2, AHSG, MAPRE3, CIART, ANGPT2, CDKAL1, OPA1, GPX1, XDH, SCN9A, FBN1, TNNT2, TH, AKR1D1, UGT1A4, MMP9, SCN5A, ACADM, LDHA, LIPC, IL23R, FECH, SPG11, ELOVL5, SMAD3, CD8A, SEC63, MMP3, UGT1A8, ERBB2, DYNC1H1, CYP3A4, MYO5B, FAM13A, GLA, ALDOB, ELANE, GUCY2D, PCK2, EZH2, ALOX5, SLC25A13, GJB2, GCG, HLA-DQA1, AJAP1, FOXO1, PPARA, LAPTM4A, CPT1A, HLA-A, MT-ND2, CLN3, LEPR, LRP1, NAT2, PIK3CG, CYP17A1, BCL10, SHCBP1L, EDNRB, CYP27A1, ESR2, LTA, COPA, SPG7, AGTR1, SLC4A1, FN1, DPYD, PLA2G4A, EPRS1, FABP6, FAH, SPP1, GDAP1, PINK1, EIF2S1, PRPH2, ATP2A2, RXRA, ACADL, SIRT1, CADM3, ERCC2, MEAF6, CCL2, BARD1, MAP10, MMP2, DRD4, RPS27A, RNF213, DNMT1, SNCA, FGFR1, AGXT, PSMB8, FH, ADIPOR2, PAH, RHOA, SLC25A20, PHYH, MMAA, PTH, DSG1, MTTP, TYR, WDR19, PDGFRA, SAP130, AMACR, NR4A2, APP, CNR1, SCO2, STAT3, MT-ND1, MUC4, FIG4, TRNAU1AP, IGFBP3, BRAF, CYP2C9, ERCC6, NOS3, GLUL, SFTPA1, SEC61A1, IL2, TPP1, EPHX1, SDHD, MORC2, RELA, FCRL4, PLA2G6, SPATA46, HK1, PLCG2, HADHA, DBT, POLGARF, TGFB1, COL1A2, UGT1A10, MFN2, NCF1, BMP6, ACADS, CES1, BRCA2, TFR2, RET, CELA2A, CD4, PAX2, HNF1A, ERCC1, ITCH, CST3, TNNI3K, FABP4, KDR, IL10, F9, IL7R, APBB1, IGF1R, MAPK14, PNPLA2, TBK1, JAK1, CDH1, PEMT, PRODH, HTRA2, LARS1, CDK4, BMP2, CFAP45, AKT2, CYP1A2, FLNC, APOC3, YY1AP1, IFNGR1, MTMR2, IDUA, SCD, VCAM1, CTSB, CDKN1A, FAF1, MC4R, NAGA, IRAK1, SERPINE1, SURF1, POMC, CD58, HLA-DQB1, AKR1A1, GCLC, SNAPIN, TNFRSF1B, RAB10, IFIH1, HSD17B10, LIPE, NPC1, MAPT, FGF23, FFAR4, PTPN22, VEGFA, SPINK1, CASP8, NTRK1, TFAM, COL4A4, FAS, BCKDHA, PROM1, FUS, CTNNA2, FGFR2, GGT1, NKX2-5, FOXP3, CACNA1A, PRPS1, HPRT1, GFER, ACTB, OCRL, PEX6, ERBB3, SCP2, IL1RN, LAPTM5, MAGI3, FMO1, HADH, VAMP3, PLEKHG5, CHN2, ATP8B1, TNFRSF1A, ATF4, PMP22, MTHFR, LRP6, ABCG2, RPL36A-HNRNPH2
